Paper: PMC9856482
Gene lists read by software from the paper's tables and supplementary files (Rummagene). Names were converted to human gene symbols, whatever the organism studied; row order is not kept.

Column: cells-12-00340.nxml--Unnamed_9
Caption: compared the compound’s similarities to NCI synthetic compounds and standard agents as shown in **Table 1**  Correlation of SJ3 with NCI synthetic compounds and standard anticancer agents sharing similar anticancer fingerprints and mechanismsTarget DescriptorI.G.F.A.c-MetCCND1WNT1CDK6AKT2T.G.F.A.MYCMMP8PIK3CA
Genes (8): AKT2, CCND1, CDK6, MET, MMP8, MYC, PIK3CA, WNT1
